Paper: PMC6774566
Gene lists read by software from the paper's tables and supplementary files (Rummagene). Names were converted to human gene symbols, whatever the organism studied; row order is not kept.

Column: pone.0223337.s002.xlsx-SuppTable2_Variants_of_interest-Unnamed_1
Caption: had genes or variants of potential interest identified by exome sequencing and clinical review (**S2 Table**)  Prior identified events of interest in the patient cohort and gene expression levels in normal tissue.(XLSX)  Click here for additional data file
Genes (30): HSPB8 DDX3X GJB2 ATP7B ATM KIF1C AP5Z1 KIF7 KCNK9 ARID1A GBE1 KIF1A NDUFB3 CDH15 LAS1L KCTD7 ERCC2 EXT1 FIG4 TTN COQ8A ERF DNMT3A TBC1D24 TFG TPO NBAS DCX CSNK2B AFG3L2
